Paper: PMC11882585
Gene lists read by software from the paper's tables and supplementary files (Rummagene). Names were converted to human gene symbols, whatever the organism studied; row order is not kept.

Column: Table3.xlsx-Foglio1-Feature
Genes (1466): HAGH, MYO5B, GUCA1A, B3GAT1, RSPH6A, CRMP1, H1-8, ALX3, WASF2, DPF3, PTPRE, PXK, RAP1GAP, CABIN1, PRMT8, PHACTR4, ADSS1, GPN2, NR5A2, KLHL22, SCN4A, RRP12, OSBP, UNKL, SEC13, PSCA, SLIT3, F2RL1, SLC38A10, DPP3, MRGPRG, YLPM1, EXOC3L4, VPS37C, CCDC83, OPTC, MYT1L, TMEM179, PLXNB2, NGB, CABP7, AHDC1, DNAJB8, FAAH, ZDHHC7, TMEM98, GOLT1A, RTN3, RPS6KA4, ULK1, BMP2K, TECPR2, DOCK9, DHX35, PRKCB, SLC13A5, LAT2, FGL1, NOP14, CUL4A, THBS2, CPQ, SLAMF8, GPT, MAPK12, MYO18B, MCC, PLXNB1, ETS2, ZDHHC14, ZNF839, KIDINS220, STRN4, PCDH1, EYA2, EIPR1, MYL3, USP35, TRAF3, MSI2, TBC1D22A, CTBP1, SNX29, GREB1, PRDM2, KIF6, GRID1, SPDEF, DENND1B, PIEZO1, LYL1, KIF25, REG4, CSGALNACT1, DXO, ITPR3, DDR1, POLN, TKFC, ZFYVE1, SLC35E4, AP5Z1, SBSN, LCE3C, FLOT1, ARHGEF10L, PLXNA4, MYOM2, CELF4, GABRA5, PMPCA, SPECC1, ADGRA1, EXOC7, LMTK2, PNPLA3, TFEB, REXO4, DYSF, RAB7A, LTO1, IQUB, NLGN4X, ALDOB, UNC45A, SFRP1, DLG5, PPP6R3, IFT25, DUSP8, RAP1GAP2, ALAD, TSHZ2, CSPG4, RAB11FIP3, SCRT1, GDF2, CIT, DAGLA, TNRC6B, MTHFSD, NRP1, EFR3B, MTMR3, RIPK1, SH3BP5, MED25, EHMT1, MED15, RXRA, SEZ6L, HIVEP3, BTBD16, CAND2, CMIP, TRIM37, ERICH1, MLXIPL, LMO2, PPP2R5C, ABCC3, FAM120B, SMG6, PPP2R2C, COMTD1, ADGRB3, SYNJ2, KIAA1671, ADCY8, FFAR2, AFG3L2, ZBTB7C, NUP210, TOM1, ATG2A, DNAJB6, NUBPL, FHL2, SAMD12, SH3BP4, HSF2BP, PUDP, TAF3, PKNOX2, SLC67A1, HPCAL1, SYT17, AGAP3, ELF5, RPAP1, PASK, IFT122, GRM4, CORO7, SLX4, XPO6, DYNC2I1, ALPL, BCL2L13, DOCK10, KSR1, HMCES, DDX51, GDPD5, ARHGAP10, PNPLA2, DPYD, ZXDC, FBXL7, SIVA1, FTO, RGS3, FOXO1, KBTBD12, TNFAIP3, PSD3, SULF2, MAFK, SARDH, CNKSR3, LMNB2, MAPKAPK2, HECW1, PIGQ, CAMK1G, PARVB, ARHGEF5, ACVR2B, POMT2, PODXL2, EXOC4, NINJ2, CALN1, SH3PXD2A, ERRFI1, PHPT1, MBOAT7, SIPA1L3, ING2, ADAMTS17, COL5A1, ABLIM2, DNMT1, TGFA, ZNF235, EPS15L1, DOCK1, CNTNAP3, SPTB, TXNRD2, CACNG4, RASGEF1A, PHACTR1, FBXL18, PRKG2, CPT1A, IQSEC1, SCLY, PADI3, PPIF, FLNB, CELA2A, BAG3, ZDHHC18, KIAA1614, MYH11, VIPR2, NUSAP1, SEPTIN11, TMEM181, COL14A1, DSCAML1, ZNF70, TPBG, ELSPBP1, IRAG2, DCTN1, INPP1, TMEM132B, GRIK4, E4F1, RAB11FIP1, WDR7, TUBG2, TSR3, GPAT4, RIN1, MNS1, LTBP2, CTIF, TRMT9B, SYNPO, ST8SIA1, SYBU, RAB4A, DNAI1, MS4A7, NFRKB, SCUBE1, TOMM6, MAPK8IP2, MCTP1, ALOX5, NTRK3, LRRC52, EPHA2, SHPK, IKBKE, GALNT2, XG, CHRNA2, TMPRSS9, CDK5RAP2, OBSL1, DCT, MRC2, KSR2, ENG, SBF2, FAM53B, SERPINE3, BAALC, WDR86, NFATC2, PCGF3, LARGE1, OPLAH, HHAT, TULP4, SLC8A3, CACNA1A, SRGAP3, USP42, COG3, PPP1R37, DNAH17, LATS2, TLN2, PCBP3, ACE, NCOR2, KIF7, FAM107A, MKI67, SLC41A3, HPCA, TRIM15, INAVA, CRTC1, CFAP221, KCNAB1, PDPK1, ALOX5AP, CDH5, DLK1, PPP1R12B, KDM2A, SLC46A2, PFKL, HDHD5, GLCCI1, RBFOX1, QTGAL, TRIM62, VAV2, UBE2E2, TMUB1, CACNB4, SYNE3, ANK1, RTP5, SLC15A1, SSR1, MGLL, MCM2, SLC25A45, ACOX3, AUTS2, CCDC85C, PLOD3, HGS, TRIM46, PATL1, CTDP1, ZC3H18, TNNI2, MBTPS1, CTNND2, EPHB2, LAMC3, TMEM184A, AP1B1, DOK5, KRABD3, MRGPRX2, ACTL7A, AGBL2, ARHGEF16, ZNF366, TRRAP, ECHDC3, VWF, TTC13, ARK2C, KCNK9, NBAS, IGSF21, NEK6, MOV10L1, NEDD4L, GDNF, STXBP1, SCAF1, WWC1, TSPAN9, ZFP1, RBFOX3, KIR3DS1, ME1, NIBAN1, CROCC, TLE3, MRPL13, NUDT3, CDH10, GPT2, C2CD2, RIPOR3, LLGL1, UBE3B, WDR27, LYRM4, CHAT, SDK1, SMTN, NTF3, ABRACL, BRSK1, CACNA2D2, DNAAF5, TCF4, KIF16B, PACS2, STS, AGPAT4, ROR2, TNIP2, SCN5A, ADPRHL1, NAV2, ADAMTS14, TRIM11, OSGIN1, NDUFAF6, ADAMTSL2, PAK6, STEAP3, KIF21A, CDH22, IPO9, PIGR, HDHD3, COL4A2, LOXHD1, BCAR1, LDLRAP1, FANCM, CLUH, P2RY8, MAGI2, JAKMIP3, WIPI2, CMTM4, NOC2L, ACAD8, KCNH1, RBM20, MVB12B, NTNG2, KIAA1958, PPHLN1, WDR97, TRIM16, KLC2, NFE2, ADD2, FXYD6, HLF, IRF4, AMPD2, CHL1, CDYL, EPHB6, TRABD, RAB17, HKDC1, CUX1, DIPK1C, BCL11A, RNF144A, HDAC11, PRDM11, ABTB3, CHRM1, ATP4B, PACSIN2, YAP1, MRM2, CAMTA1, IDO2, BOD1L1, FARP2, HSPG2, MSRA, PTPN7, LYNX1, PLEC, KCNT2, SHC3, TRANK1, GPR158, CAPZB, NRDE2, ANO1, PPM1B, CCDC102A, RPTOR, CCDC33, TCF20, SPATS2L, TNFRSF19, PLCG1, BRINP1, LGALS3BP, BUB1, TTLL8, ATP1A3, ADGRB1, SLC22A23, EMP3, NOXA1, WDR31, MUC5AC, CSK, FRMD1, FBLN2, FAM163B, TG, CD93, LARS2, MAPK1, B3GNT8, THBS3, TEX22, LLGL2, FBN3, CDH4, MTRR, DEPTOR, PPEF2, WNK2, FGD5, INF2, AANAT, ATP6V0D2, RHOBTB2, KCNN4, TMTC4, LRP5, SORL1, GPR31, TBC1D8, MICAL3, RPH3AL, DRC5, POLRMT, ZBTB40, PARVG, ZFYVE19, C1S, ADCY2, FHOD3, MEGF8, GLB1L3, MOCOS, TLR2, ZBTB3, PRKAR1B, CDH20, PARP10, DEPDC5, COL7A1, PLXNA1, CLPB, NUDCD3, NDUFA12, GMDS, CROCC2, CRTAC1, SORCS3, INTS10, FAM163A, LGMN, ACSF3, MCF2L, BCAS1, ZNF236, EFCAB6, PRSS50, ABCF1, NEK7, MXRA5, SH3GLB2, CHCHD6, STRA6, PLEKHG3, PI4KA, ZFAT, UROS, LRSAM1, FAM193A, THSD4, MYO19, KCNIP1, CORO2B, ZNF516, FYCO1, HPN, MAP1LC3A, SH3D19, RELT, ESPNL, ELF3, STON2, SNX9, P2RX6, DVL1, MINDY4, SYTL3, MYLK4, SLC35D2, NDOR1, ST3GAL4, ERMARD, CCDC154, MAP3K14, ZP3, ATP2B2, KDM4B, DPP6, HTR3A, BSN, PHF2, KRI1, TINF2, TRIM29, NAPB, SUN1, PRKAG3, NGEF, SCGB1A1, TFR2, UBE3C, PLXND1, FAT2, PRSS27, FARP1, PODN, NRP2, KCNJ12, CARD11, PWP2, BARHL2, SH3BGRL3, CLEC18C, WWOX, CSMD1, SYNDIG1, RALBP1, GGA1, LCN6, OTOP3, PRR16, AFF1, MAP3K9, ACTN1, PLA2G2F, RAB44, CUEDC1, ACTR3B, KCNK10, P2RX3, STX8, PHRF1, E2F5, KCNK13, NEDD9, ELMO2, UBXN2B, GAB2, ZNF746, DYNC1I1, FCSK, PRXL2A, ADGRD1, ATP11A, CRYBG2, KCNT1, PSEN2, RGS12, FLT1, ESRRG, PSAP, SGSM3, UGT1A6, IL16, COLQ, SYT8, NRXN1, TRAPPC12, TP73, GGA3, NACC2, SLC37A1, FBXL17, SLC6A6, CHAF1B, LHPP, OPCML, LZTR1, BCR, ZHX3, DPYSL5, NIBAN2, COL26A1, SLC4A1AP, PXDC1, CACNG5, SAPCD2, CARM1, ANO2, PFKP, CDC45, SPATA13, SLC12A7, FGF18, GRAP, KIF23, TSPAN5, TUBGCP3, TBC1D14, ASPSCR1, P3H1, RGS16, KCNH8, GRIK3, PRR5, SERPINF2, NALF1, FANK1, ZNF385D, RAI1, ATP8A2, TANGO2, ARHGEF19, JARID2, HDAC4, ZNF550, GFI1B, GLI2, GPD1L, KCNMB2, PPP5C, NRAP, ICE1, CABLES1, PARD3B, GATA3, PLXNA2, KNDC1, NAP1L4, SCAP, DAP, RAB11FIP2, UFD1, DIAPH3, BEGAIN, EMID1, MAD1L1, VPS13B, TENM2, TECTA, MCPH1, CLYBL, GALNT17, DMAC2, CDH13, SLC39A14, ZNRF3, CABLES2, TENT5B, SPI1, KIF26A, TNRC18, HGSNAT, ST8SIA6, SLC2A13, RARB, NXN, GALNT16, PPM1F, IGSF9, DNAH1, WDFY4, HCRTR2, GMPR, NRIP2, ATP6V0E2, EPN1, IMPA2, CUL1, ZBTB49, PTTG1IP, RDH5, RSPH14, QSOX2, ITGAD, CIPC, KDELR2, MMD2, MYO16, MTCL1, ASTN2, SLC27A1, BPHL, UPB1, SPATA21, AGAP1, CD248, SRP68, TTC29, KIAA0232, BRAT1, ARFGEF2, RNF152, RBMS3, RETREG1, KCNQ2, CD34, PLEKHG6, VAT1L, CDCA4, CAMSAP2, FNDC3B, HMCN1, RYR1, NAT10, ASTL, ATP2B4, FAM81A, CASTOR1, NLRP1, BOP1, XDH, ZNF521, CTBP2, QDPR, SSH1, CCDC6, D2HGDH, SRRM4, GPR132, WDR25, CERCAM, FANCD2, ADARB2, DNAJC1, KMT2C, ELL, CPZ, TERT, MIPEP, SYT2, TPH2, SLC24A4, GRM6, NRXN3, NCAPG2, KCNJ6, BIRC7, NCAM1, FBXO16, NOL4L, HRCT1, CDK6, EME2, ZNF423, RPN1, SCARB1, SYT12, TRMT61A, SIN3B, ERICH6B, LY6L, WNT7B, PDXDC1, PRODH, CLIP2, ZNF883, SLC41A1, MOSMO, CDC42BPB, COQ8A, ARHGEF28, CECR2, UHRF1, NAALADL2, PDCD1, PRKCA, ZBTB16, FLNC, SERP2, FOXD2, DAG1, DLGAP2, ADAMTS13, IDH2, ATE1, TRAP1, PADI6, GPC1, RNF150, GNAO1, SLC24A3, LRRK1, PAQR4, FAM131C, PROX1, ATP8B3, RCVRN, SLCO3A1, DAGLB, ESYT2, RAB11FIP5, KCP, ATP8B1, RAMP3, ADAP1, GRM7, SRBD1, ASAP2, GLIS2, KCNAB2, EEFSEC, TMEM45B, TANC2, CAMKK2, TTC39B, DCP1B, LRRC55, CRACDL, GCN1, FCGBP, PPP6R2, NCAPD3, BMP7, KCNN1, DVL2, ARHGAP27, SP100, RIMBP2, TPPP, GSE1, NELL1, PRKAG2, RARA, LAMC1, PTPN20, CASP9, CSMD2, PXN, PRKDC, PXDN, KIRREL1, ATG7, SND1, MS4A18, FBXO15, SSC5D, RHBDD2, GABBR2, FAF2, GFOD1, GALNT9, RHBDL3, TENM4, PAQR5, B3GAT3, TEAD3, BOK, UNC5A, SCN1B, NAALADL1, ARHGEF7, AP2A2, RNF220, COL22A1, ING5, AQP7, SLC7A1, TRPM5, TACC1, TRIM66, TP53I11, SIPA1L1, RADIL, DGKI, OLFM1, PLCL2, INTS9, GPSM1, SETD4, KRT85, GPATCH2L, ZNF385B, SLC4A7, HSPA1A, SPOCK1, NPAS2, TMCO4, SPTBN4, FBLN1, SLC9D1, ZFYVE21, CEP170B, SLC38A12, TRIM2, UPF1, SPRYD3, MPPED1, AFDN, EFCAB11, RGL1, ABCG5, MMRN2, PPARD, ZC3H3, PTPRJ, PIGZ, NINL, PTPN3, NTM, ILF3, TMEM255B, CFAP65, SNAP91, WFDC1, DDC, ASPG, ISM1, CIST1, TBC1D5, SUSD2, PLA2G2A, THAP4, HADH, CCDC124, SPTAN1, NOTCH1, ST3GAL3, TTC28, GUCD1, CEP131, AHCTF1, RNPEPL1, MAF, BAHCC1, RABL6, PDE10A, KCNH2, PARD3, ARHGEF18, KAZN, MEGF11, SORBS1, FUT7, RAB43, REV1, RAB36, PER2, MINPP1, BPI, BRD3, SEPTIN9, CLCN7, MSRB1, PGS1, LMOD1, FICD, MAPK8IP1, FAM240A, FHAD1, ARHGEF12, ACCSL, WFIKKN1, PRKX, TMEM9, VPS26B, GXYLT2, ITPK1, PADI2, PDE6B, TAFA5, FOXO3, NFATC1, TPCN1, DZIP1L, GRWD1, EHF, CANT1, TMEM63C, LIMD1, SULF1, PLEKHM2, JCAD, PLXDC1, ARHGAP39, FOXN3, SORCS2, EPN2, EPB41L3, SH3TC1, RUNX3, RTN4R, PTPN5, CEP152, NKX3-2, MGMT, PRSS23, CAPZA1, XKR6, TRABD2B, COPS3, CDH15, ECE1, ALDH5A1, IDUA, DSCAM, RPS6KA2, AAK1, MTA1, ARSG, GATAD2A, CA12, SMPD4, RGS9, PITRM1, ALPK2, ZHX2, CLSTN2, SLC20A2, DOK7, HIP1R, SYNGR1, PPIL2, CASP7, CCDC9, ZNF469, XPC, TRAPPC9, DGKD, SLC36A1, GRAMD4, BRD1, CA5A, CHST8, DTNBP1, PRDM16, GRIP2, NEFH, GALR1, CEMIP, SBNO2, TMEM237, KIRREL3, SPATC1L, APC2, ZBTB46, FFAR1, PTGIR, TMCC3, TMEM131L, MROH5, MLYCD, NALCN, NAV1, TIE1, GTF3C1, DRC11, EDN2, NCS1, LCP2, CLIC5, PBX4, PRRT1B, ASIC2, RALGPS1, SYNDIG1L, RRBP1, PAX2, MUC2, PLCG2, PPARGC1B, OLFML2B, IGF1R, TMEM8B, ASB6, LENG8, TRAF3IP3, HOOK3, ASMT, CDCP1, FBP1, PTPRT, PPP1R26, RBM19, TDRD9, RHCG, EIF3B, COL16A1, DGKQ, PTPN21, TTYH2, NTMT1, FOXK1, CRX, MAP4K4, TMEM94, GAK, ULK4, AMOTL1, FBRSL1, CNTNAP5, PKIG, MAML3, SLC39A11, PDE7A, RANBP10, PCCA, NAGS, KHK, RYR2, RAB3C, KIF13B, CNTN2, TNS1, HIC2, GNA12, KCNQ1, ESRRB, ADGRB2, SLC43A1, CPPED1, TM6SF1, CD177, HECTD3, WDR1, KIF13A, SMARCA4, ARHGEF10, PRKN, POLK, GRB10, NOS3, EBF3, PACS1, GRHL3, ADCK1, FARS2, NPAS3, TOGARAM2, TEP1, NUDT1, LRRFIP1, SULT4A1, CMTM5, SALL3, APOBR, TSNARE1, PTPN23, CASZ1, PYCARD, MPC1, CCNK, ATP5MJ, RGS8, SGSM1, PAK4, HTRA1, ITPR2, ABR, CARS1, CRAMP1, ZNF710, GTF2IRD1, TNNT3, SMAP1, SLC45A4, TCHP, MBP, TBX1, NTRK2, EHMT2, FAM135B, TST, CNTRL, AFF3, COL6A1, OSBP2, HNF1A, ARHGAP8, PALD1, TSC22D4, PGM1, NARF, EXOSC7, SYNE1, DCPS, MOB2, KCNB1, NUGGC, FBXL2, KCNQ4, GJA4, MRPS2, INTS1, YIPF5, HDLBP, TPCN2, VRK3, PBX1, RCOR2, TMEM82, ELOVL2, PRICKLE2, DST, STOX2, FRMPD1, UNC5CL, MAPT, IFFO2, MPO, BMP6, PADI4, TTC7B, RAB31, CACNA1C, DAPK1, PRR18, KIFC3, TCF7, XYLT1, ASS1, NSUN5, CYRIA, TUBGCP6, INPP5A, ENOX1, TPO, CELSR1, LGR6, RPS2, SNTG2, ADAM23, PLD4, SDK2, UPP1, ART1, ANKMY1, NOM1, ENO1, BPIFB2, RAB7B, TP53I3, SRARP, NR2C2, ZNF362, TCIRG1, LEMD1, ELFN2, CCR6, ABCB8, FAM53A, NAA60, MTCL3, NF2, STK40, PHF21B, AP2S1, PTPRN2, TRAPPC6A, CPED1, SLC38A8, TTC7A, CLDN15, ATP7B, PNLDC1, MYZAP, IL34, PRRC2B, AXIN2, ABCA3, LRRC27, DLGAP3, TPK1, PDE1A, GPR107, CELF5, RNF216, MEGF6, LRIG1, PEG3, CACNA1H, NFATC4, GSN, NAB2, CFAP92, CHID1, SERINC2, SPACA7, TAB1, SHANK2, PITX1, TBX10, DCDC2, ZNF532, TAF4, ASPM, KIF1A, PDE4B, RAMP1, DCTN5, RBBP8NL, RFTN1, VAC14, MYH14, IGSF3, MAN1C1, NOD2, ADCY7, AFAP1, CAMK4, MATK, TAMM41, TRPM2, DTX4, KRT14, NKD1, KNTC1, SNRNP48, TMEM132D, WNT4, AKT1, PEMT, FTCD, TSPAN32
